Paper: PMC5025555 (part 4 of 25)
Source: Rummagene, which extracts columns of genes from supplementary tables. Genes are given as human symbols even where the study used another organism, and not in the table's order.

Column: 12864_2016_3077_MOESM2_ESM.xlsx-Sheet_S5-Unnamed_21
Genes (777): AATF, ABT1, ADAM8, ADNP2, AEBP1, AFF1, AFF4, AHR, AHRR, AKNA, AKT1, ALK, ALX4, ANKRD30B, APBB1, APBB2, APEX1, AR, ARHGEF2, ARID3A, ARID3B, ARID5A, ARID5B, ARRB1, ARX, ASCL1, ASCL2, ASH1L, ASPSCR1, ATF1, ATF3, ATF4, ATF6, ATG7, ATMIN, ATOH8, BACH1, BACH2, BARHL1, BARHL2, BARX1, BATF3, BAZ1B, BAZ2A, BCL11B, BCL3, BCL6, BCLAF1, BCOR, BHLHA9, BHLHE40, BMAL1, BMPR1A, BNC2, BPTF, BRD3, BRD7, BRF1, BRF2, BTAF1, BTG2, BTRC, CACTIN, CAMK1, CAMK1D, CAMK1G, CAMK2A, CASZ1, CBFA2T2, CBFB, CC2D1B, CCND1, CCND2, CCND3, CD19, CD34, CD40, CDCA4, CDCA7L, CDH1, CDK3, CDK5, CDK9, CDKN2A, CDYL, CEBPB, CEBPD, CEBPG, CERS2, CERS4, CFLAR, CHD4, CITED2, CLU, CMIP, CNOT7, COMMD7, CREB3, CREB3L1, CREB3L2, CREB3L3, CREBBP, CREBL2, CREBRF, CRTC1, CRTC2, CRTC3, CRY1, CSF3, CSRNP1, CTBP1, CTCF, CTDP1, CTNNB1, CTNNBIP1, CUX1, CUX2, CYLD, DAB2IP, DAP, DBP, DBX1, DDX3X, DEAF1, DEDD2, DGKQ, DHX9, DIDO1, DLX1, DLX2, DLX3, DMAP1, DMRT2, DMRTA2, DMRTB1, DPF1, DYNC2I1, DYRK2, E2F1, E2F2, E2F3, E2F7, EBF1, EBF2, EBF3, EBF4, EDEM2, EEF1A1, EGR1, EGR3, ELF1, ELF2, ELF3, ELF4, ELK3, ELOA, EMX2, EN2, ENO1, EP300, EPAS1, ERG, ESR1, ESRRA, ESRRB, ETHE1, ETS1, ETS2, ETV2, ETV3, ETV3L, ETV4, ETV5, ETV6, ETV7, EYA2, FHL2, FLNA, FOS, FOSB, FOSL2, FOXB2, FOXC1, FOXC2, FOXD1, FOXD2, FOXD3, FOXE1, FOXF1, FOXF2, FOXJ1, FOXJ2, FOXJ3, FOXK1, FOXK2, FOXL1, FOXO1, FOXO3, FOXO4, FOXO6, FOXP1, FOXP2, FOXP4, FOXQ1, FZD2, GABPB1, GAS6, GAS7, GATA2, GATA3, GATA5, GATA6, GATAD2A, GBX1, GBX2, GFI1B, GLI1, GLI2, GLI3, GLI4, GLIS2, GLIS3, GMEB1, GPBP1, GPBP1L1, GPX3, GREM1, GRHL1, GSC, GTF2A1, GTF2E2, GTF2H1, GTF2H5, GTF2I, GTF2IRD1, GTF3C1, HAND1, HAND2, HCFC1, HDAC11, HDAC4, HDAC5, HDAC7, HELT, HES1, HES2, HES3, HES4, HES5, HES6, HES7, HEYL, HIC1, HIF3A, HIPK2, HIVEP1, HIVEP2, HIVEP3, HMG20A, HMGA1, HMGA2, HMGB1, HMOX1, HNRNPD, HNRNPK, HOXA1, HOXA11, HOXA13, HOXA3, HOXA4, HOXB2, HOXB4, HOXB7, HOXC4, HOXC5, HOXD1, HOXD11, HOXD3, HOXD4, HR, HTT, ICAM1, ID1, ID2, ID3, IKBKB, IL10, IL6, INSM1, IRAK1, IRAK3, IRF1, IRF2, IRF5, IRF7, IRF8, IRF9, IRX1, IRX2, IRX3, IRX4, ISL2, IVNS1ABP, JAZF1, JDP2, JUN, JUNB, JUND, KAT2B, KAT5, KAT6A, KAT6B, KAT7, KCTD1, KCTD15, KDM3A, KDM5B, KIRREL1, KLF10, KLF11, KLF12, KLF13, KLF14, KLF16, KLF2, KLF4, KLF6, KLF7, KLF9, LBX2, LCOR, LDB1, LEF1, LHX2, LHX3, LHX4, LHX5, LITAF, LMO2, LMO4, LMX1A, LMX1B, LRP8, LTF, LZTFL1, LZTR1, LZTS1, MACROH2A1, MAD2L2, MAF, MAFB, MAFF, MAFG, MAFK, MAMSTR, MAP3K10, MAP3K13, MAPK11, MAPK3, MAPK7, MAPK8, MAPK9, MAVS, MAX, MDFI, MECOM, MED24, MEF2A, MEF2C, MEF2D, MEIS1, MEIS2, MEOX1, MESP2, MET, MGA, MLLT10, MLXIPL, MMP14, MNT, MNX1, MORF4L2, MRPL36, MSRB2, MSX1, MSX2, MTA1, MTA3, MTDH, MTPN, MXI1, MYB, MYBBP1A, MYBL2, MYC, MYCN, MYNN, MYT1L, MZF1, NAB1, NAB2, NACC2, NCOA1, NCOA6, NDN, NFAT5, NFATC1, NFATC2, NFATC3, NFATC4, NFE2L1, NFE2L3, NFIA, NFIB, NFIC, NFIL3, NFIX, NFKB1, NFKB2, NFKBIA, NFKBID, NFKBIE, NFKBIZ, NKX2-2, NKX6-2, NLK, NOBOX, NOCT, NOD2, NOTCH1, NPAS1, NPAS2, NR1D1, NR1H2, NR2C1, NR2F1, NR2F2, NR2F6, NR3C1, NR3C2, NR4A1, NR4A2, NR4A3, NR5A2, NR6A1, NTHL1, NTRK1, OLIG1, ONECUT1, ONECUT2, ONECUT3, OPTN, ORAI1, ORAI3, OSR1, OTP, OTX1, PARP1, PAX2, PAX3, PAX6, PAX8, PBX1, PBX3, PBX4, PCBD1, PEG3, PELP1, PER2, PFDN4, PHB1, PHC2, PHF20, PHOX2A, PHTF2, PIAS1, PIM1, PITX1, PKNOX1, PKNOX2, PLAG1, PLPP3, PMF1, POGZ, POLR1G, POLR2C, POLR2E, POU3F1, POU3F2, POU3F3, POU4F1, POU4F2, POU6F1, PPARA, PPARD, PPP1R13L, PRCC, PRDM1, PRDM2, PRDM4, PRKCA, PRKCD, PRKCE, PRKD1, PRKD2, PRMT2, PRNP, PRRX1, PRRX2, PSMA7, PTCH1, PTEN, PTF1A, PTGIS, PTHLH, PTTG1, PTTG1IP, PUF60, RAF1, RARA, RARG, RASSF1, RAX, RBCK1, RBFOX2, RBPJ, RCOR1, RCOR2, REL, RELA, RELB, RELT, RERE, REST, REXO4, RFX1, RFX3, RFX4, RFX8, RIPK1, RIPK4, RNF19A, RNF4, RPS6KA1, RPS6KA4, RPS6KA5, RREB1, RUNX1T1, RUNX3, RXRA, SALL1, SALL3, SALL4, SATB2, SCAND1, SCAND3, SCMH1, SCRT1, SEBOX, SETD6, SF1, SFRP5, SGK1, SHH, SIAH1, SIK1, SIM1, SIM2, SIN3A, SIRT2, SIRT6, SIX1, SIX2, SIX3, SIX4, SIX5, SKI, SKOR1, SLC2A4RG, SMAD2, SMAD3, SMAD4, SMAD5, SMAD6, SMAD7, SMARCA4, SMARCD3, SNAI1, SNAI2, SNAI3, SNAPC2, SOST, SOX1, SOX11, SOX12, SOX13, SOX15, SOX3, SOX4, SOX9, SP100, SP3, SP7, SP9, SPEN, SRA1, SRCAP, SREBF1, SREBF2, SRF, SRI, STAT1, STAT6, STK4, STON1, SUB1, SUMO1, SUPT3H, SUPT4H1, TAB2, TACC1, TACC3, TADA2A, TADA2B, TAF12, TAF1B, TAF4, TAF5L, TAF6L, TAF9, TAL1, TARDBP, TBR1, TBX1, TBX15, TBX18, TBX2, TBX20, TBX3, TBX4, TBX5, TCEA1, TCF20, TCF24, TCF25, TCF3, TCF4, TCF7L1, TCF7L2, TEAD1, TEAD2, TEAD3, TEAD4, TEF, TFAP2A, TFAP2C, TFAP4, TFCP2L1, TFDP1, TFE3, TFEB, TGFBR3, TGIF1, TGIF2LX, THBS1, THRB, TICAM1, TLE4, TLR4, TNFAIP3, TNFRSF4, TNFSF18, TNIP2, TRADD, TRAF1, TRAF2, TRAF3, TRAF5, TRERF1, TRIB1, TRIB2, TRIM25, TRIM28, TRIM32, TRIM34, TRIM62, TRIM8, TSC22D1, TSC22D2, TSC22D3, TSC22D4, TSHZ1, TSHZ3, TULP4, TUT4, TWIST1, TWIST2, UBC, UBE2I, UBE2V1, UBP1, UBTF, UNCX, URI1, USF2, USP7, VDR, VEGFA, VEZF1, VSX1, VSX2, WNT3A, WNT5A, WWOX, WWP2, WWTR1, XBP1, XPC, YAF2, YBX1, YWHAZ, YY1, ZBTB17, ZBTB20, ZBTB25, ZBTB35, ZBTB38, ZC3H12A, ZEB1, ZEB2, ZFAT, ZFHX3, ZFHX4, ZFP36L1, ZFP36L2, ZFP42, ZFP82, ZFPM1, ZHX2, ZHX3, ZIC2, ZKSCAN5, ZMYM2, ZMYND8, ZNF135, ZNF18, ZNF205, ZNF217, ZNF225, ZNF250, ZNF263, ZNF274, ZNF281, ZNF292, ZNF302, ZNF311, ZNF367, ZNF396, ZNF423, ZNF438, ZNF446, ZNF496, ZNF521, ZNF616, ZNF623, ZNF630, ZNF668, ZNF7, ZNF750, ZNF789, ZNF83, ZNF836, ZNF90, ZSCAN18, ZSCAN2, ZSCAN20, ZXDC

Column: 12864_2016_3077_MOESM2_ESM.xlsx-Sheet_S5-Unnamed_22
Genes (668): AATF, ABT1, ADAM8, AEBP1, AFF1, AFF4, AHRR, AIP, AKNA, AKT1, ALX4, APBB1, APEX1, ARHGEF2, ARID3A, ARID5A, ARID5B, ARRB2, ASH1L, ASPSCR1, ATF1, ATF3, ATF4, ATF6, ATG7, ATMIN, ATOH8, BACH1, BARHL1, BARX1, BATF3, BAZ1B, BAZ2A, BBX, BCL10, BCL3, BCL6, BCLAF1, BCOR, BHLHE22, BHLHE40, BHLHE41, BIRC2, BMAL1, BMPR1A, BNC2, BPTF, BRD3, BRF2, BTAF1, BTG2, CACTIN, CAMK1D, CAMK1G, CAMTA2, CARD11, CARD8, CASZ1, CAVIN1, CBX5, CC2D1B, CCND1, CCND3, CD19, CD40, CDCA4, CDK2, CDK3, CDK5, CDK9, CDYL, CEBPB, CEBPD, CEBPG, CERS2, CERS4, CERS5, CERS6, CFLAR, CHD4, CIRSR, CITED4, CLOCK, CMIP, CREB3, CREB3L1, CREB3L2, CREB5, CREBBP, CREBL2, CREBRF, CREM, CRTC1, CRTC2, CRTC3, CRY1, CSNK2A2, CSRNP1, CTBP1, CTDP1, CTNNBIP1, CUX1, CYLD, DAB2IP, DAP, DBP, DBX1, DDX3X, DEAF1, DEDD2, DIDO1, DLX2, DLX3, DLX4, DMBX1, DMRT2, DMRTA2, DMRTB1, DOT1L, DPF1, DYRK2, E2F1, E2F3, E2F5, EBF4, EDEM2, EEF1A1, EEF1AKMT3, EGR1, EGR3, EGR4, ELF2, ELF3, ELF4, ELK3, ELK4, ELOA, EN2, ENC1, ENO1, EOMES, EP300, EPAS1, ESR2, ETHE1, ETS2, ETV1, ETV3, ETV4, ETV5, ETV6, EZH2, FEV, FLNA, FOS, FOSB, FOSL2, FOXB2, FOXC1, FOXD1, FOXD2, FOXD3, FOXE1, FOXF1, FOXJ1, FOXJ2, FOXJ3, FOXK1, FOXK2, FOXL1, FOXO1, FOXO3, FOXO4, FOXO6, FOXP1, FOXP2, FOXP4, FOXQ1, FOXS1, FZD2, GAS6, GAS7, GATA2, GATA3, GATA6, GATAD2A, GATAD2B, GBX2, GFI1B, GLI1, GLI3, GLI4, GLIS2, GLIS3, GMEB1, GPBP1, GPBP1L1, GRHL1, GSK3B, GTF2A1, GTF2H5, GTF2I, GTF2IRD1, GTF3A, HAND1, HCFC1, HDAC7, HDAC9, HES1, HES2, HES3, HES4, HES7, HHEX, HIC1, HIF3A, HIVEP1, HIVEP2, HIVEP3, HLX, HMGA1, HMGA2, HMOX1, HNRNPK, HOXA1, HOXA13, HOXA2, HOXA4, HOXB1, HOXB13, HOXB2, HOXB4, HOXB7, HOXB9, HOXC13, HOXC5, HOXC9, HOXD11, HR, HRAS, HSF1, HTT, ID1, ID2, ID3, IKBKB, IKZF4, IL6, IRAK1, IRF1, IRF7, IRF9, IRX3, IRX5, ISL2, IWS1, JAZF1, JMY, JUN, JUNB, JUND, JUP, KAT2A, KAT2B, KAT5, KAT6A, KAT6B, KAT7, KCTD1, KCTD15, KDM5B, KIRREL1, KLF10, KLF12, KLF13, KLF14, KLF15, KLF16, KLF2, KLF3, KLF4, KLF6, KLF7, KLF9, LBX1, LBX2, LCOR, LDB1, LHX1, LHX2, LHX3, LHX4, LHX9, LIF, LITAF, LMO2, LMO4, LMX1B, LRP8, LZTS1, MACROH2A1, MAD2L2, MAFF, MAFG, MAFK, MALT1, MAMSTR, MAP3K13, MAPK1, MAPK11, MAPK14, MAPK7, MAPK8, MAPK9, MAVS, MAX, MAZ, MBTPS1, MDFI, MECOM, MECP2, MED13, MED24, MEF2D, MEIS2, MEIS3, METTL21A, MKX, MLLT10, MLX, MNT, MNX1, MORF4L2, MRPL36, MSRB2, MSX1, MSX2, MTA1, MTDH, MXI1, MYBL2, MYC, MYT1, NAB1, NAB2, NACC2, NCOA1, NCOA6, NEUROD1, NEUROD2, NEUROG2, NFAT5, NFATC2, NFATC4, NFE2L1, NFE2L2, NFE2L3, NFIA, NFIB, NFIC, NFIL3, NFIX, NFKB2, NFKBID, NFKBIE, NFX1, NFYA, NFYB, NFYC, NKX2-2, NKX6-2, NKX6-3, NOCT, NOTCH1, NPAS2, NR1D1, NR1H2, NR2C1, NR2F1, NR2F2, NR2F6, NR3C1, NR3C2, NR4A1, NR4A2, NR4A3, NR5A1, NR6A1, NRF1, NTHL1, OLIG2, ONECUT2, ONECUT3, ORAI1, OSR1, OTULIN, OTX1, OVOL1, PAX2, PAX3, PAX6, PBX3, PCBD1, PDGFC, PDLIM1, PER2, PHC2, PHF20, PHOX2A, PHTF1, PHTF2, PIM1, PITX1, PITX3, PKNOX1, PMF1, POGZ, POLR1G, POU2F2, POU3F1, POU3F2, POU4F3, POU6F1, PPARD, PPARG, PPARGC1B, PRCC, PRDM5, PRKAA1, PRKCA, PRKCB, PRKCD, PRKCE, PRKCH, PRKCI, PRKCQ, PRKD2, PRMT2, PRNP, PROX1, PSMA6, PTCH1, PTHLH, PTTG1IP, PUF60, PURA, PURB, PUS1, RARA, RB1CC1, RBFOX2, RBL1, RBPJL, RCAN1, RCOR1, RCOR2, REL, RELA, RELB, RELT, RERE, REST, RFX1, RFX3, RFX8, RIPK1, RIPK4, RNF10, RORB, RPS6KA1, RPS6KA4, RPS6KA5, RPTOR, RREB1, RXRA, SALL1, SATB2, SCARF1, SCMH1, SCRT1, SEBOX, SHH, SHOX2, SIAH1, SIK1, SIM1, SIN3A, SIX1, SIX2, SIX5, SKI, SKOR1, SLC2A4RG, SMAD2, SMAD3, SMAD6, SMAD7, SMO, SNAI3, SNAPC2, SOST, SOX1, SOX12, SOX13, SOX2, SOX21, SOX4, SOX9, SP1, SP100, SP3, SP4, SP5, SP8, SPEN, SRCAP, SREBF1, SREBF2, SRF, STAT3, STAT5A, STING1, STK4, SUB1, SUFU, SUPT3H, TAB2, TACC1, TACC3, TADA2A, TAF4, TAF5L, TAF6L, TAF9, TAX1BP1, TBPL1, TBPL2, TBX2, TBX20, TBX21, TCEA2, TCERG1, TCF15, TCF20, TCF24, TCF25, TCF3, TCF7, TCF7L2, TEAD1, TEAD2, TEAD3, TEAD4, TEF, TFAP2A, TFAP2B, TFAP2C, TFAP2E, TFAP4, TFCP2L1, TFE3, TFEB, TGFB1, TGIF1, TICAM1, TLE1, TLE4, TLR4, TLR9, TNFSF4, TONSL, TP53, TRAF1, TRAF2, TRAF3, TRAF5, TRAF6, TRERF1, TRIB1, TRIB2, TRIM14, TRIM22, TRIM25, TRIM27, TRIM32, TRIM38, TRIM52, TRIM62, TRIM8, TRPS1, TRRAP, TSC22D2, TSC22D3, TSHZ3, TWIST1, TXN, UBB, UBC, UBE2I, UBE2V1, UBR5, UBTF, UNCX, URI1, USF2, USP7, VAV1, VAX2, VDR, VEGFA, VEZF1, VSX1, WFS1, WNT1, WNT5A, WWP2, WWTR1, XBP1, YAP1, YBX1, YWHAZ, YY1, ZBTB1, ZBTB20, ZBTB35, ZBTB38, ZC3H12A, ZEB2, ZFAT, ZFHX3, ZFHX4, ZFP1, ZFP28, ZFP36L1, ZFP36L2, ZFP37, ZFP82, ZFPM1, ZHX1, ZHX2, ZIC2, ZIC5, ZKSCAN5, ZMYND8, ZNF12, ZNF217, ZNF225, ZNF260, ZNF263, ZNF274, ZNF287, ZNF367, ZNF384, ZNF398, ZNF438, ZNF496, ZNF611, ZNF622, ZNF623, ZNF629, ZNF668, ZNF780B, ZNF782, ZNF83, ZNF836, ZSCAN20, ZSCAN22, ZXDC

Column: 12864_2016_3077_MOESM2_ESM.xlsx-Sheet_S5-Unnamed_23
Genes (566): ABRA, ACOD1, ADNP2, AEBP1, AFF1, AFF4, AHR, AHRR, AKNA, ALX4, ANKRD42, ANXA3, APBB2, APEX1, ARHGEF2, ARID3A, ARID5A, ARID5B, ASPSCR1, ATF1, ATF3, ATF6, ATF7IP, ATG7, BACH1, BATF3, BAZ2A, BCL10, BCL3, BCL6, BCLAF1, BCOR, BHLHE40, BHLHE41, BMAL1, BMP7, BMPR1A, BPTF, BRD3, BTAF1, BTF3, CACTIN, CAMK2A, CARD8, CASK, CAVIN1, CBX5, CCND1, CCNH, CD34, CDK1, CDYL, CEBPA, CEBPB, CEBPD, CEP162, CERS2, CERS5, CFLAR, CIITA, CITED2, CLU, CMIP, CMKLR1, COMMD6, CREB3, CREB3L1, CREB3L2, CREB3L4, CREB5, CREBBP, CREBL2, CREBRF, CREM, CRY1, CRY2, CSNK2A1, CSRNP1, CTBP1, CTDP1, CUX1, CYTL1, DAP, DBP, DBX1, DDIT3, DDR2, DDX3X, DIDO1, DLX1, DLX2, DMRT1, DMRT2, DOT1L, DYRK2, E2F2, E2F3, E2F7, EBF1, EBF3, ECSIT, EDA2R, EEF1A1, EGR1, EGR3, ELF1, ELF2, ELK3, ELK4, ELOA, EMX2, EN1, ENO1, ENPP2, EP300, EPAS1, EPHA5, ERCC1, ESRRA, ETHE1, ETS1, ETS2, ETV1, ETV4, ETV6, FBXW7, FER, FLNA, FOS, FOSB, FOSL1, FOSL2, FOXD1, FOXF1, FOXJ2, FOXK2, FOXL1, FOXN2, FOXO3, FOXP1, FOXP4, FOXS1, FZD1, GABPB1, GAS7, GATA3, GATA6, GFI1, GLI2, GLI3, GLI4, GLIS2, GLIS3, GPBP1L1, GREM1, GRHL3, GSK3B, GTF2A1, GTF2H1, GTF2IRD1, GTF3C1, HAND2, HCFC1, HDAC4, HDAC7, HDAC9, HES1, HEY1, HIC1, HIF1A, HIVEP1, HIVEP2, HIVEP3, HLX, HMG20A, HMGA2, HMGB1, HMGB2, HMOX1, HOXA11, HOXA9, HOXB1, HOXB2, HOXB4, HOXB7, HOXC10, HOXC11, HOXC4, HOXC9, HRAS, HSF1, HSF2, HTT, ID1, ID2, ID3, IKBKB, IL6, IRAG1, IRF1, IRF7, IRX1, IRX2, IRX3, IRX5, IVNS1ABP, IWS1, JAZF1, JUN, JUNB, JUND, KAT2B, KAT5, KAT6A, KAT6B, KAT7, KCTD15, KDM3A, KDM4A, KIRREL1, KIT, KLF10, KLF11, KLF13, KLF14, KLF16, KLF2, KLF3, KLF4, KLF6, KLF7, KLF9, KRAS, LDB1, LHX1, LHX2, LITAF, LMO2, LMO4, LZTFL1, LZTS1, MACROH2A1, MAFA, MAFB, MAFF, MAFG, MAFK, MALT1, MAP3K10, MAPK1, MAPK10, MAPK14, MAX, MAZ, MED13, MED24, MEF2C, MEF2D, MEIS1, MEIS2, MEOX2, MESP2, MET, MGA, MID1, MID2, MKX, MLLT10, MLX, MMP14, MNT, MSRB2, MSX1, MSX2, MTDH, MTF2, MYC, MYNN, MZF1, NAA15, NCOA6, NCOR1, NFAT5, NFATC1, NFATC2, NFATC3, NFATC4, NFE2L1, NFE2L3, NFIB, NFIC, NFIL3, NFIX, NFKB1, NFKB2, NFKBIA, NFKBID, NFKBIZ, NFX1, NFYC, NGF, NLRC5, NOCT, NOD1, NOD2, NPAS1, NPAS2, NPM1, NR1D1, NR2C1, NR2C2, NR2F1, NR2F2, NR3C1, NR4A1, NR4A2, NR4A3, NR5A2, NR6A1, ORAI1, OSR1, PAX6, PBX1, PBX3, PBX4, PCGF2, PDGFC, PER1, PER2, PFDN1, PHC2, PHF1, PHF20, PHTF2, PIM1, PITX1, PITX2, PKD1, PKNOX1, PLPP3, PLSCR1, PMF1, POGZ, POU3F1, PPARA, PPARD, PPP1R13L, PRDM1, PRDM2, PRKAA1, PRKCA, PRKCH, PRKCQ, PRKD1, PRKD2, PRMT2, PRNP, PRRX1, PRRX2, PSMD9, PTCH1, PTGER3, PTGIS, PTHLH, PTTG1IP, RAB23, RAD23B, RARA, RARG, RBFOX2, RBPJ, RCAN1, RCHY1, RCOR1, REL, RELB, RELT, RERE, RFX3, RFX8, RGCC, RIPK1, RIPK2, RIPK4, RNF19A, RNF31, RNF4, RORA, RPS27A, RPTOR, RREB1, RUNX1T1, RXRA, SALL1, SATB2, SDCBP, SGK1, SHOX2, SIAH1, SIK1, SIM1, SIN3A, SIRT1, SIX2, SIX5, SKOR1, SLC2A4RG, SMAD2, SMAD3, SMAD6, SMAD7, SNAI1, SNAI2, SNAPC1, SNAPC2, SOST, SOX12, SOX8, SOX9, SP1, SP100, SP2, SP3, SPEN, SPHK1, SPOP, SPOPL, SRCAP, SREBF1, SREBF2, SRF, STAT1, STAT4, STAT6, STK4, SUB1, SUPT3H, SUPT4H1, TAB2, TACC1, TADA2B, TAF10, TAF6L, TAX1BP1, TBK1, TBL1X, TBX15, TBX18, TBX2, TBX3, TCEA2, TCEAL1, TCF25, TCF4, TCF7, TCF7L1, TCF7L2, TCFL5, TEAD1, TEAD3, TEF, TFAM, TFAP2C, TFAP4, TFB1M, TFCP2, TFCP2L1, TFE3, TFEB, TGFBR3, TGIF1, THBS1, THBS4, THRB, TICAM1, TLE4, TLR4, TLR9, TNFAIP3, TNFSF18, TNFSF4, TP63, TRAF1, TRAF2, TRERF1, TRIB1, TRIB2, TRIM25, TRIM31, TRIM32, TRIM37, TRIM62, TRIM8, TRPS1, TSC22D1, TSC22D2, TSC22D3, TULP4, TWIST1, TWIST2, TXN, UBC, UBE2V1, UBP1, UBTF, URI1, VEGFA, WNT2, WWTR1, XBP1, XPO1, YAP1, YEATS4, YWHAZ, YY1, ZBED6, ZBTB17, ZBTB20, ZBTB25, ZBTB35, ZBTB38, ZBTB4, ZC3H12A, ZEB1, ZEB2, ZFAT, ZFHX3, ZFP36L1, ZFP36L2, ZFP82, ZFPM2, ZHX2, ZKSCAN4, ZKSCAN5, ZMYM2, ZMYND8, ZNF146, ZNF205, ZNF207, ZNF217, ZNF219, ZNF225, ZNF260, ZNF263, ZNF267, ZNF274, ZNF280D, ZNF281, ZNF292, ZNF354C, ZNF384, ZNF396, ZNF438, ZNF500, ZNF521, ZNF623, ZNF628, ZNF668, ZNF696, ZNF7, ZNF75D, ZNF782, ZNF789, ZNF83, ZRANB2, ZSCAN22

Column: 12864_2016_3077_MOESM2_ESM.xlsx-Sheet_S5-Unnamed_24
Genes (545): ABRA, ABT1, ACOD1, ADNP, ADNP2, AFF1, AFF4, AHRR, AIM2, AKNA, AKT1, ANKRD42, ANXA3, APBB2, APEX1, ARHGEF2, ARID3A, ARID5A, ARID5B, ASPSCR1, ATF1, ATF3, ATF4, ATF7IP, ATG7, BACH1, BARHL1, BATF3, BAZ1B, BAZ2A, BCL10, BCL3, BCL6, BCLAF1, BCOR, BHLHE40, BHLHE41, BIRC2, BMAL1, BMP7, BMPR1A, CAMK1D, CAMK1G, CAMK2A, CBFB, CBX5, CCND1, CCND3, CD34, CD36, CDCA7L, CDK1, CDK5, CDK9, CDYL, CEBPA, CEBPB, CEBPD, CEP162, CERS2, CERS5, CFLAR, CHD4, CITED2, CLOCK, CLU, CMKLR1, CNOT7, COMMD6, CREB3, CREB3L1, CREB3L2, CREB5, CREBBP, CREBRF, CREM, CRY1, CRY2, CSRNP1, CTBP1, CTCF, CTDP1, CUX1, CYTL1, DAB2IP, DBX1, DDIT3, DDR2, DDX3X, DEAF1, DEDD2, DHX9, DLX1, DLX2, DMRT1, DOT1L, DR1, DROSHA, DYRK2, E2F2, E2F3, E2F5, EBF1, EBF3, EDA2R, EDEM2, EEF1A1, EGR1, EGR3, ELF1, ELF2, ELK3, ELK4, EMX2, EN1, ENC1, ENO1, ENPP2, EP300, EPAS1, ERCC2, ERCC4, ESRRA, ETS1, ETS2, ETV1, ETV2, ETV6, FBXW7, FER, FLNA, FOS, FOSB, FOSL1, FOSL2, FOXD1, FOXD3, FOXF1, FOXJ2, FOXK1, FOXK2, FOXL1, FOXN2, FOXN3, FOXO3, FOXP1, FOXS1, FUBP1, FZD1, GABPB1, GATA2, GBX2, GLI2, GLI3, GLI4, GLIS2, GLIS3, GPBP1, GPBP1L1, GREM1, GRHL3, GSK3B, GTF2A1, GTF2H1, GTF2IRD1, HAND2, HCFC1, HDAC7, HDAC9, HES1, HES4, HEY1, HEYL, HHEX, HIC1, HIVEP1, HIVEP2, HIVEP3, HLX, HMGA2, HMGB1, HMOX1, HNRNPD, HOXA13, HOXA3, HOXA9, HOXB1, HOXB2, HOXB4, HOXB5, HOXC10, HOXC13, HOXC4, HOXC9, HSF1, HTT, ID1, ID2, IKBKB, IL1B, IL6, IRAK2, IRF1, IRX2, IRX5, IVNS1ABP, IWS1, JUN, JUNB, JUND, KAT2B, KAT5, KAT6A, KCTD1, KDM3A, KDM5B, KIF7, KIRREL1, KIT, KLF10, KLF11, KLF12, KLF13, KLF14, KLF16, KLF4, KLF6, KLF7, KLF9, KRAS, LBX2, LCOR, LDB1, LHX1, LMO2, LMO4, LZTFL1, MACROH2A1, MAD2L2, MAFB, MAFF, MAFG, MAFK, MAP3K10, MAPK10, MAPK11, MAX, MECP2, MED24, MEF2A, MEF2D, MEIS1, MEIS2, MEIS3, MEOX2, MESP2, MET, MGA, MID1, MIS18BP1, MKX, MLX, MMP14, MNT, MORF4L2, MRPL36, MSRB2, MSX1, MSX2, MTDH, MTF2, MYC, MYNN, NAB2, NACC2, NCOA6, NCOR1, NFAT5, NFATC1, NFATC2, NFATC3, NFATC4, NFE2L1, NFE2L3, NFIB, NFIC, NFIL3, NFIX, NFKB1, NFKB2, NFKBIA, NFKBID, NFKBIZ, NFX1, NFYA, NFYC, NGF, NLK, NOCT, NOD1, NOD2, NPAS1, NPAS2, NPM1, NR1D1, NR2C1, NR2F2, NR2F6, NR3C1, NR4A1, NR4A2, NR4A3, NR6A1, OCA2, ORAI1, ORAI3, ORC6, OSR1, PARD6A, PAX6, PBX1, PBX3, PBX4, PDGFC, PER1, PER2, PFDN1, PHC2, PHF1, PHF20, PHTF2, PIM1, PITX1, PITX2, PITX3, PKNOX1, PLPP3, PMF1, POU3F1, POU3F2, POU6F1, PPARA, PPARD, PPP1R13L, PRCC, PRDM1, PRDM2, PRDM5, PRKAA1, PRKCA, PRKCE, PRKCQ, PRKD2, PRMT2, PRNP, PRRX1, PRRX2, PTCH1, PTHLH, PTTG1, PTTG1IP, RAB23, RAD23B, RARA, RARG, RB1, RBFOX2, RBPJ, RCOR2, RELA, RELB, RELT, RERE, RFX1, RFX8, RGCC, RIPK1, RIPK2, RNF10, RNF19A, RNF31, RORA, RREB1, RUNX1T1, RXRA, SALL1, SATB2, SDCBP, SF1, SGK1, SHH, SIM1, SIRT1, SIX2, SIX5, SKI, SKOR1, SLC2A4RG, SMAD2, SMAD3, SMAD6, SMAD7, SNAI1, SNAI2, SNAI3, SNAPC2, SORT1, SOST, SOX12, SOX13, SOX4, SOX9, SP1, SP100, SP2, SP3, SP7, SP9, SPEN, SPHK1, SRCAP, SREBF1, SREBF2, SRF, STAT5A, STAT6, STK4, SUB1, SUPT3H, SUPT6H, TAB2, TACC1, TADA2B, TAF4, TAF6L, TARDBP, TAX1BP1, TBK1, TBL1X, TBPL2, TBX15, TBX2, TBX3, TCEA2, TCEAL1, TCF25, TCF4, TCF7L2, TCFL5, TEAD1, TEAD2, TEAD3, TEF, TFAM, TFAP2A, TFAP4, TFB1M, TFE3, TFEB, TGFB1, TGFBR3, TGIF1, TGIF2, THBS1, THRB, TICAM1, TLE4, TLR4, TLR9, TNFAIP3, TNFSF18, TNFSF4, TRAF1, TRAF2, TRAF3, TRERF1, TRIB1, TRIB2, TRIM22, TRIM25, TRIM32, TRIM34, TRIM38, TRIM52, TRIM62, TRIM8, TSC22D1, TSC22D2, TSC22D4, TULP4, TWIST1, TWIST2, TXN, UBC, UBE2V1, UBP1, UBTF, USF2, VEGFA, VEZF1, WNT5A, WWTR1, XBP1, YAP1, YBX1, YWHAZ, YY1, ZBTB20, ZBTB35, ZBTB38, ZBTB4, ZC3H12A, ZEB1, ZEB2, ZFAT, ZFHX3, ZFP36L1, ZFP36L2, ZHX3, ZIC1, ZKSCAN5, ZMYND8, ZNF146, ZNF217, ZNF225, ZNF263, ZNF267, ZNF274, ZNF367, ZNF384, ZNF438, ZNF496, ZNF521, ZNF623, ZNF628, ZNF630, ZNF639, ZNF668, ZNF696, ZNF7, ZNF75D, ZNF789, ZNF83, ZSCAN20, ZXDC

Column: 12864_2016_3077_MOESM2_ESM.xlsx-Sheet_S5-Unnamed_25
Genes (416): ABT1, ADAM8, ADD1, ADNP, AFF4, AHRR, AIM2, AIP, AKNA, ANKRD1, APEX1, ARHGEF2, ARID3A, ARID3B, ARID5A, ARID5B, ASPSCR1, ATF1, ATF4, ATF7IP, ATF7IP2, ATG7, BACH1, BAZ2A, BCL3, BCLAF1, BCOR, BHLHE22, BHLHE40, BMAL1, BMAL2, BPTF, BRD3, BTG2, CACTIN, CAMK1D, CASZ1, CBFA2T3, CBL, CCND2, CCND3, CD19, CDCA4, CDCA7L, CDK5, CDK9, CDYL, CEBPB, CERS4, CERS5, CFLAR, CHD4, CIITA, CNOT7, CREB1, CREB3, CREB3L4, CREB5, CREBBP, CREBRF, CREM, CRY1, CSRNP1, CTCF, CTNNB1, CUX1, DBP, DDX3X, DEAF1, DLX2, E2F2, E2F3, EBF1, EEF1A1, EGR1, EGR3, EHF, ELF2, ELF4, ELK3, ELOA, ENC1, ENO1, EPAS1, ESR2, ESRRA, ETS1, ETS2, ETV6, EYA3, EZH2, FIZ1, FLNA, FOSB, FOXD3, FOXG1, FOXJ1, FOXK2, FOXN2, FOXN3, FOXO1, FOXO3, FOXP4, FUBP1, GAS7, GATA3, GCM1, GFI1, GSK3B, GTF2A1, GTF2H5, GTF2I, GTF3A, HCFC1, HDAC3, HES1, HES6, HES7, HIC1, HIF1A, HIPK2, HIVEP1, HIVEP2, HIVEP3, HMGA1, HMGB2, HMOX1, HNRNPD, HNRNPK, HOXB7, HOXC5, HRAS, HTATSF1, HTT, ID2, ID3, IFI16, IKZF1, IRAK2, IRF1, IRF2, IRF4, IRF5, IRF7, IRF8, IRX5, ISL2, ISX, IVNS1ABP, JAK2, JAZF1, JDP2, JUN, JUNB, JUND, KAT2B, KAT6A, KAT6B, KAT7, KDM1A, KDM5B, KLF10, KLF12, KLF13, KLF16, KLF2, KLF3, KLF4, KLF6, KLF7, LCOR, LDB1, LHX2, LITAF, LMO2, LMO4, LRP8, LZTR1, MAFF, MAFK, MALT1, MAP3K7, MAPK11, MAX, MAZ, MDFIC, MEF2C, MEF2D, MEIS2, METTL21A, MIS18BP1, MLF1, MNT, MNX1, MRPL36, MRTFA, MSC, MSL3, MSX1, MTA1, MTDH, MXI1, MYB, MYC, MYNN, MYOCD, NAB1, NBN, NCOA6, NEUROG2, NF1, NFAM1, NFAT5, NFATC1, NFATC2, NFATC3, NFE2L3, NFIC, NFIL3, NFKB1, NFKB2, NFKBIA, NFKBID, NFKBIE, NFKBIZ, NFX1, NFYA, NFYC, NKX3-2, NKX6-3, NLK, NOD2, NOTCH1, NR1D1, NR2C1, NR2C2, NR2F2, NR3C1, NR4A1, NR4A2, NR4A3, NR6A1, NRF1, ONECUT1, ORAI1, PARD6A, PARP1, PASD1, PATZ1, PAX3, PAX5, PBX3, PBX4, PDLIM1, PELI1, PHF20, PIAS1, PIM1, PLAGL1, PLPP3, POLR2B, POU5F1B, PPARD, PPARGC1B, PRCC, PRDM1, PRDM14, PRKCB, PRKCD, PRKD2, PTEN, PTGIS, PTTG1, PUS1, RARA, RBPJ, RCAN1, RCOR1, REL, RELB, RERE, REST, REXO4, RFX1, RFX3, RGCC, RIPK1, RIPK2, RNF19A, RPS6KA1, RREB1, RUNX3, RXRA, SCML1, SETD6, SF1, SHOX2, SIK1, SIN3A, SIRT1, SIVA1, SIX3, SIX5, SKOR1, SLC2A4RG, SMAD2, SMAD3, SMAD7, SMARCA4, SMARCB1, SNAI3, SND1, SOX12, SOX2, SOX4, SOX9, SP1, SP100, SP110, SP140, SP3, SP4, SPEN, SPI1, SPIB, SPOP, SRCAP, SREBF1, SREBF2, SRF, STAT5A, STK4, SUB1, SUPT3H, TAB2, TACC1, TAF12, TAF1B, TCEA1, TCF25, TCF3, TCF4, TFAP4, TFEB, TFEC, TGFB1, TGFBR3, TGIF1, TGIF2, TICAM1, TLE4, TLR9, TNF, TNFAIP3, TNFRSF10A, TNFSF4, TRADD, TRAF1, TRAF2, TRAF3, TRERF1, TRIB1, TRIM14, TRIM25, TRIM27, TRIM28, TRIM32, TRIM37, TRIM62, TRIM8, TSC22D2, TSC22D4, TSHZ1, TXN, UBC, UBE2V1, UBTF, URI1, USF2, VEGFA, WNT1, XBP1, YWHAZ, YY1, ZBTB20, ZBTB25, ZBTB35, ZBTB38, ZBTB4, ZC3H12A, ZEB1, ZFAT, ZFHX3, ZFHX4, ZFP36L1, ZFP36L2, ZFPM1, ZGPAT, ZHX2, ZMYM2, ZMYND8, ZNF148, ZNF19, ZNF217, ZNF263, ZNF292, ZNF367, ZNF438, ZNF496, ZNF518B, ZNF639, ZNF665, ZNF668, ZNF750, ZNF83, ZSCAN20

Column: 12864_2016_3077_MOESM2_ESM.xlsx-Sheet_S5-Unnamed_26
Genes (394): ADAM8, ADNP2, AHRR, AIP, AKNA, ANXA3, APBB2, APEX1, ARHGEF2, ARID3A, ARID5A, ARID5B, ARRB2, ASPSCR1, ATF1, ATF3, ATF4, ATF6, ATF7IP, ATG7, ATOH1, BACH1, BACH2, BATF, BATF3, BAZ1B, BAZ2A, BCL3, BCOR, BHLHE40, BHLHE41, BIRC2, BMPR1A, BPTF, BRD3, BTAF1, BTG2, CAMK1D, CAMK1G, CBFA2T3, CCND2, CCND3, CD19, CDCA7, CDCA7L, CDK9, CDYL, CEBPB, CEBPD, CERS4, CERS5, CERS6, CFLAR, CHD4, CIITA, CLDN18, CLOCK, CMIP, CNOT7, CREB3, CREB3L4, CREBL2, CREBRF, CREM, CRTC3, CSRNP1, CTBP1, CTDP1, CTNNB1, DAP, DAXX, DBP, DDX3X, DEAF1, DEDD2, DHX9, DIDO1, DLX2, DMTF1, DYRK2, E2F2, E2F3, E2F8, EBF1, EEF1A1, EGR1, EGR3, EHF, ELF4, ELK4, ELOA, ENC1, ENO1, ERCC1, ERCC4, ESR2, ESRRA, ETHE1, ETS1, ETS2, ETV2, ETV3, ETV6, ETV7, EYA2, EYA3, FER, FLNA, FOSB, FOSL2, FOXJ1, FOXK2, FOXN2, FOXO1, FOXO3, FOXP4, GABPB1, GATAD2A, GFI1, GLIS2, GPBP1, GSK3B, GTF2A1, GTF2E2, GTF2I, HCFC1, HCK, HDAC7, HES1, HEY1, HIC1, HIPK2, HIVEP1, HIVEP2, HLF, HLX, HMGA1, HMGB1, HMOX1, HMX2, HOXB1, HOXB7, HRAS, HTT, ID2, ID3, IKZF1, IKZF3, IRAK2, IRF1, IRF2, IRF4, IRF5, IRF7, IRF8, ISL2, IVNS1ABP, JUN, JUNB, JUND, KAT2B, KAT5, KDM4A, KLF10, KLF11, KLF12, KLF13, KLF16, KLF2, KLF3, KLF6, KLF7, KLF9, LBX2, LCOR, LDB1, LITAF, LMO2, LMO4, MAFF, MAFG, MALT1, MAPK11, MAPK9, MAVS, MAX, MAZ, MDFIC, MED13, MEF2C, MEF2D, MEIS2, MEN1, METTL21A, MLX, MNT, MORF4L2, MRPL36, MSC, MTDH, MTPN, MXI1, MYB, MYC, MYNN, NEUROG2, NFAM1, NFAT5, NFATC1, NFATC2, NFATC3, NFE2L1, NFE2L3, NFIC, NFKB1, NFKB2, NFKBIA, NFKBID, NFKBIZ, NKX6-3, NLRC5, NOD1, NPAT, NR1D1, NR1H2, NR2C1, NR3C1, NR4A2, NR4A3, NR6A1, NRF1, ORAI1, ORC6, OSR1, OTULIN, PARP1, PAX5, PBX3, PBX4, PCGF2, PDLIM1, PELI1, PER1, PER2, PHF20, PKNOX1, PLAGL1, POGZ, POLR2E, POU3F1, POU5F1B, PPARGC1B, PPP1R13L, PRCC, PRDM1, PRDM14, PRDM2, PRKCB, PRKCD, PRKCE, PRKD2, PRMT2, PRNP, PROX1, PTCH1, PTEN, PURA, PUS1, PYCARD, RARA, RB1CC1, RBBP8, RBPJ, RCAN1, REL, RELB, RELT, RERE, REST, RFX1, RFX3, RGCC, RIPK1, RIPK2, RPS6KA1, RPS6KA5, RUNX3, RXRA, SCAP, SIK1, SIN3A, SIRT1, SIX5, SKOR1, SLC2A4RG, SMAD2, SMAD3, SMAD7, SNAPC2, SOX12, SOX9, SP100, SP140, SP3, SPEN, SPIB, SRCAP, SREBF1, SREBF2, SRI, STAT3, STAT5A, STK4, SUB1, TAB2, TADA2A, TAF10, TAF4, TAF6L, TCF25, TCF3, TCF4, TEF, TFAP4, TFEB, TGIF1, TLE4, TLR2, TNF, TNFAIP3, TNFRSF10A, TNFSF4, TNIP2, TP63, TRAF1, TRAF2, TRAF5, TRERF1, TRIB1, TRIM13, TRIM14, TRIM22, TRIM25, TRIM26, TRIM27, TRIM38, TRIM52, TRIM8, TSC22D2, TSC22D4, TSHZ1, TXK, TXN, UBC, UBE2I, UBE2V1, UBTF, VAV1, VEGFA, VEZF1, WNT16, WNT5A, XBP1, XRCC5, YBX1, YEATS4, YWHAZ, YY1, ZBTB25, ZBTB38, ZBTB4, ZC3H12A, ZEB1, ZFAT, ZFHX3, ZFP36L1, ZFP36L2, ZFPM1, ZHX2, ZKSCAN5, ZMYM2, ZMYND8, ZNF148, ZNF217, ZNF274, ZNF292, ZNF302, ZNF367, ZNF384, ZNF639, ZNF665, ZNF668, ZNF782, ZSCAN2

Column: 12864_2016_3077_MOESM2_ESM.xlsx-Sheet_S5-Unnamed_27
Genes (654): AATF, ABT1, ADAM8, ADD1, ADNP, ADNP2, AFF1, AHR, AHRR, AIP, AKNA, AKT1, ANKRD1, ANKRD42, APBB2, APEX1, ARHGEF2, ARID3A, ARID5A, ARID5B, ARRB2, ASPSCR1, ATF1, ATF2, ATF4, ATF6, ATF7IP, ATG7, ATMIN, ATOH1, BACH1, BACH2, BATF, BATF3, BAZ1B, BAZ2A, BBX, BCL3, BCLAF1, BCOR, BHLHE40, BHLHE41, BIRC2, BMAL1, BMAL2, BMPR1A, BPTF, BRD3, BTAF1, BTG2, BTK, CAMK1D, CAMTA2, CARD11, CARD8, CASK, CASZ1, CBFA2T3, CBL, CCND2, CCND3, CD19, CD40, CDCA4, CDCA7, CDCA7L, CDH1, CDK5, CDK9, CDKN2A, CDYL, CEBPB, CEBPD, CERS4, CERS5, CFLAR, CHD4, CIITA, CITED2, CLDN18, CMIP, CMKLR1, CNOT7, CNOT8, COMMD6, CREB1, CREB3, CREB3L1, CREB3L2, CREB3L4, CREB5, CREBBP, CREBL2, CREBRF, CREG1, CREM, CRTC3, CRY1, CRY2, CSRNP1, CTBP1, CTCF, CTDP1, CTNNBIP1, CUX1, CYLD, DACT1, DAP, DAXX, DBP, DCSTAMP, DDX3X, DEAF1, DHX9, DIDO1, DLX2, DMAP1, DMTF1, DR1, E2F2, E2F3, E2F5, E2F7, E2F8, EBF1, EDEM2, EEF1A1, EGR1, EGR3, EHF, ELF2, ELF4, ELK3, ELK4, ELOA, ENC1, ENO1, EP300, ERCC4, ESRRA, ETHE1, ETS1, ETV2, ETV3, ETV6, ETV7, EYA2, EYA3, FER, FIZ1, FLNA, FOS, FOSB, FOSL2, FOXB1, FOXC1, FOXD3, FOXE1, FOXF1, FOXF2, FOXI1, FOXJ1, FOXJ2, FOXJ3, FOXK2, FOXM1, FOXN2, FOXN3, FOXO1, FOXO3, FOXP1, FOXP2, FOXP4, FUBP1, FZD1, GABPB1, GAS7, GFI1, GLI1, GLI4, GLIS3, GPBP1, GPBP1L1, GSK3B, GTF2A1, GTF2E2, GTF2H1, GTF2H5, GTF2I, GTF3C6, HAND1, HAX1, HCFC1, HCK, HDAC5, HDAC7, HDAC9, HES1, HES4, HES6, HEY1, HEY2, HIC1, HIF1A, HIPK1, HIVEP1, HIVEP2, HIVEP3, HLTF, HLX, HMGA1, HMGB1, HMGB2, HMOX1, HNF1B, HNF4G, HNRNPD, HNRNPK, HOXB1, HOXB7, HOXC4, HRAS, HTT, ICAM1, ID1, ID2, ID3, IFI16, IKBKB, IKZF1, IKZF3, IL10, IL1B, IL5, IRAK2, IRAK3, IRF1, IRF2, IRF4, IRF5, IRF7, IRF8, IRF9, ISL2, ISX, ITCH, IVNS1ABP, JAK2, JMY, JUN, JUNB, JUND, JUP, KAT2B, KAT5, KAT6A, KAT6B, KAT8, KCTD1, KCTD15, KDM3A, KDM4A, KLF10, KLF11, KLF12, KLF13, KLF16, KLF2, KLF4, KLF6, KLF7, KLF9, KRAS, LBX2, LCOR, LDB1, LDB2, LITAF, LMO2, LMO4, LRP8, LZTR1, MAFF, MAFG, MAFK, MALT1, MAMSTR, MAP2K5, MAP3K10, MAP3K7, MAPK1, MAPK11, MAPK3, MAPK7, MAPK9, MAX, MAZ, MBTPS1, MDFIC, MDM2, MECP2, MED13, MEF2C, MEF2D, MEIS2, MEIS3, MEN1, MESP2, MET, METTL21A, MIS18BP1, MLF1, MLX, MNT, MRPL36, MSC, MSL3, MSX1, MTA1, MTDH, MTPN, MXI1, MYB, MYBL2, MYC, MYCN, MYD88, MYNN, MYOCD, MZF1, NAB2, NBN, NCOA1, NCOA6, NEUROG2, NFAM1, NFAT5, NFATC1, NFATC2, NFATC3, NFE2L1, NFE2L3, NFIC, NFIL3, NFIX, NFKB1, NFKB2, NFKBIA, NFKBID, NFKBIZ, NFYA, NFYC, NKRF, NKX2-6, NKX6-1, NKX6-3, NLK, NLRC5, NOD2, NOTCH1, NPAT, NR1D1, NR1H3, NR2C1, NR2F6, NR3C1, NR4A2, NR4A3, NR6A1, ONECUT3, ORAI1, OSR1, OTP, OTULIN, PARP1, PATZ1, PAX3, PAX5, PAX6, PBX4, PCGF2, PDLIM1, PELI1, PER1, PER2, PFDN1, PHF20, PHTF2, PIM1, PKNOX1, PLA2G10, PLAGL1, PLPP3, PMF1, POGZ, POLR1G, POLR2B, POLR2I, POU2F2, POU3F1, POU5F1B, POU6F1, PPARA, PPARD, PPARGC1B, PPP1R13L, PRCC, PRDM1, PRDM14, PRDM2, PRDX3, PRKCB, PRKCD, PRKD2, PRMT2, PRNP, PSMA6, PTCH1, PTEN, PTGIS, PTTG1, PTTG1IP, PURA, PUS1, RARA, RARG, RASSF1, RB1, RB1CC1, RBBP8, RBCK1, RBL1, RBL2, RBPJ, RCAN1, RCOR1, REL, RELB, RELT, RERE, REST, RFX1, RFX3, RFXAP, RGCC, RIOX2, RIPK1, RIPK2, RNF10, RNF19A, RNF31, RNF4, RPS6KA1, RPS6KA5, RREB1, RUNX3, RXRA, RXRB, SCARF1, SCMH1, SCML1, SETD6, SGK1, SHH, SIAH1, SIK1, SIN3A, SIRT1, SIRT6, SIX3, SIX5, SKOR1, SLC2A4RG, SMAD2, SMAD3, SMAD6, SMAD7, SMARCB1, SNAI1, SNAI3, SNAPC2, SNAPC5, SND1, SOST, SOX12, SOX4, SOX5, SOX7, SOX9, SP1, SP100, SP110, SP140, SP3, SP4, SPEN, SPI1, SPIB, SPOPL, SRA1, SRCAP, SREBF1, SREBF2, SRF, SRI, STAT3, STAT5A, STK4, STRN3, SUB1, SUPT3H, TAB2, TACC1, TADA2B, TAF12, TAF1B, TAF6L, TBK1, TBL1X, TBPL1, TBX19, TBX21, TBXT, TCEA1, TCERG1, TCF19, TCF24, TCF25, TCF3, TCF4, TCF7, TCF7L2, TEAD1, TEF, TFAP4, TFB1M, TFCP2, TFEB, TGFBR3, TGIF1, TICAM1, TLE1, TLE4, TNF, TNFAIP3, TNFRSF10A, TNFRSF11A, TNIP2, TONSL, TRAF1, TRAF2, TRAF3, TRAF5, TRERF1, TRIB1, TRIB2, TRIM13, TRIM14, TRIM22, TRIM25, TRIM26, TRIM27, TRIM32, TRIM38, TRIM62, TRIM8, TSC22D2, TSC22D3, TSC22D4, TSHZ1, TULP4, TUT4, TXK, TXN, UBB, UBC, UBE2I, UBE2N, UBE2V1, UBP1, UBR5, UBTF, UFL1, URI1, USF2, USP7, VAV1, VEGFA, VEZF1, WNT5A, WWOX, WWP2, XBP1, XPO1, XRCC5, YBX1, YEATS4, YWHAZ, YY1, ZBTB25, ZBTB35, ZBTB38, ZC3H12A, ZEB1, ZFAT, ZFHX2, ZFHX3, ZFHX4, ZFP36L1, ZFP36L2, ZFP90, ZFPM1, ZGPAT, ZHX2, ZKSCAN4, ZKSCAN5, ZMYM2, ZMYND8, ZNF148, ZNF165, ZNF215, ZNF217, ZNF225, ZNF24, ZNF250, ZNF260, ZNF267, ZNF274, ZNF280B, ZNF292, ZNF302, ZNF367, ZNF384, ZNF397, ZNF398, ZNF438, ZNF496, ZNF518B, ZNF521, ZNF616, ZNF623, ZNF630, ZNF639, ZNF655, ZNF668, ZNF696, ZNF770, ZNF782, ZNF789, ZSCAN10, ZSCAN2, ZSCAN20, ZSCAN22, ZXDC
